Gene lists read by software from the paper's tables and supplementary files (Rummagene). Names were converted to human gene symbols, whatever the organism studied; row order is not kept.

Genes (5): CYP3A4, ALDH2, HPRT1, SLC10A1, OTC
Column: jciinsight-8-162404-s133.pdf-0-Unnamed_3
Caption: Supplemental data

Paper: PMC10243812
